Gene lists read by software from the paper's tables and supplementary files (Rummagene). Names were converted to human gene symbols, whatever the organism studied; row order is not kept.

Genes (18): ABCA7, ACAD9, ACBD6, ACSL3, AGAP1, AHNAK, ANGEL2, AXL, COPA, DRAP1, ERRFI1, FASTKD5, FEZ2, FST, GADD45G, LMTK1, MCRIP2, TSLIG3A
Column: ol-13-06-4267.nxml--A_Top_10_nodes_most_significantly_associated_with_other_nodes_in_the_protein-protein_interaction_network_of_set_1
Caption: other nodes in the PPI networks for sets 1 and 2 are presented in **Table VA**  Top 10 nodes most significantly associated with other nodes in the protein-protein interaction network of sets 1 and 2Gene symbolAXLCOPADRAP1ERRFI1FAM195AFAM98AFASTKD5FEZ2FSTGADD45GB, Top 10 nodes most significantly associated with other nodes in the protein-protein interaction network of set 2AA467197AATKABCA7ACAD9ACBD6ACSL3AFG3L1AGAP1AHNAKANGEL2

Paper: PMC5452868
